Source: Rummagene, which extracts columns of genes from supplementary tables. Genes are given as human symbols even where the study used another organism, and not in the table's order.

Genes (43): TIGIT, FGFR1, HGF, KYNU, IL13, VEGFB, HLA-G, EGFR, GOT2, VEGFA, TGFB1, IL10, CTLA4, IL1B, QPRT, VEGFC, FGF2, AFMID, IFNG, AADAT, KMO, IL2RA, SDHB, RHOA, STAT4, SDHA, LAG3, MMP9, FGF1, MMP2, IDO1, ACMSD, PTEN, TNF, RAC1, HAVCR2, IL13RA2, IL6, NDUFS1, PDCD1LG2, STAT2, HAAO, STAT3
Column: metabolites-12-01054.nxml--Name
Caption: and the electron transport chain complex 1 and 2 (MT-ND1, NDUFS1, SDHA, and SDHB) (**Table 1**)  Genes of KP enzymes and cancer hallmarksGBMTDOHLA-EVEGFSTAT1CDC42MT-ND1

Genes (5): MT-ND1, HLA-E, CDC42, VEGFA, STAT1
Column: metabolites-12-01054.nxml--Abbreviation
Caption: and the electron transport chain complex 1 and 2 (MT-ND1, NDUFS1, SDHA, and SDHB) (**Table 1**)  Genes of KP enzymes and cancer hallmarksGBMTDOHLA-EVEGFSTAT1CDC42MT-ND1

Paper: PMC9699055
